Paper: PMC10672841
Source: Rummagene, which extracts columns of genes from supplementary tables. Genes are given as human symbols even where the study used another organism, and not in the table's order.

Column: molecules-28-07484.nxml--Gene
Genes (11): ACADM, CCL2, CCL3, CCL4, CXCL2, CXCL9, GAPDH, HADHA, HK2, TFAM, TNFRSF1A
